Source: Rummagene, which extracts columns of genes from supplementary tables. Genes are given as human symbols even where the study used another organism, and not in the table's order.

Genes (12): CCR1, CCR2, CCR3, CCR4, CCR7, CCR9, CXCR4, HGF, HMGB1, IDO1, IL10, IL6
Column: 13287_2015_Article_197.nxml--Primer
Caption: and then amplified in the LightCycler, with activation of the polymerase (95 °C for **1**)  Primers used in the polymerase chain reactionsIDOTGF-βHGFIL-10IL-1βIL-6HMGB1CCR1CCR2CCR3CCR4CCR7CCR9CXCR4β - actin

Paper: PMC4619057
